Paper: PMC7868402
Gene lists read by software from the paper's tables and supplementary files (Rummagene). Names were converted to human gene symbols, whatever the organism studied; row order is not kept.

Column: fcell-08-619301.nxml--Genes
Caption: 2020. Methyltransferases and demethylases regulate the expression of related genes in osteoblasts and osteoclasts (**Table 3**)  Histone demethylases, target histones, and their roles in the osteoblast differentiationLSD1/KDM1AKDM2BKDM4AKDM4BKDM5AJMJD3/KDM6BKDM7ANO66RBP2/JARID1AJMJD7
Genes (9): DLX5, BMP2, TNFSF11, TNFRSF11B, RUNX2, SOST, ESR1, BGLAP, LOX

Column: fcell-08-619301.nxml--HDACs
Genes (10): HDAC3, SIRT6, HDAC7, HDAC4, HDAC6, SIRT1, HDAC2, HDAC1, HDAC5, HDAC8

Column: fcell-08-619301.nxml--HDMS
Genes (7): KDM2B, KDM7A, KDM5A, KDM4B, JMJD7, RIOX1, KDM4A
